Paper: PMC7708061
Gene lists read by software from the paper's tables and supplementary files (Rummagene). Names were converted to human gene symbols, whatever the organism studied; row order is not kept.

Column: gkaa828.nxml--Protein
Caption: such as the CREB-Binding Protein (CBP), an histone acetyltransferase (HAT) involved in transcriptional regulation (53,7**2**)  List of histone chaperones, histone modifiers or histone readers localizing within PML NBs. Only proteins with known localization in PML NBs are listed, those that interact with PML, but whose localization in PML NBs has not yet been proven, have been omitted. Presence of validated SUMOylation sites or SIM motifs is indicated, putative sites/motifs identified by bioinformatic analysis or in SUMO screens are not shown. Positions refers to human proteins unless stated otherwise. While HP1 has been shown to be SUMOylated (236), it remains to be determined whether this SUMOylation controls its localization in PML NBs. The function related to the localization in PML NBs is also depicted. n.d. : non determined. hMSCs : human mesenchymal stem cells. MARs : Matrix attachment regionsATRXCBPDAXXDEKH3.3HDAC7HIRA complexHP1MOZ (KAT6A)SATB1SETDB1SIRT1TET2TIP60 (KAT5)
Genes (8): ATRX, DAXX, DEK, HDAC7, SATB1, SETDB1, SIRT1, TET2
